Paper: PMC11809052
Gene lists read by software from the paper's tables and supplementary files (Rummagene). Names were converted to human gene symbols, whatever the organism studied; row order is not kept.

Column: 13075_2025_3489_MOESM1_ESM.docx-0-
Genes (27): COL12A1, CFH, KNG1, HRG, PLG, COL6A3, AEBP1, IGL, C3, PGLYRP2, VIM, TTR, MGP, TGFBI, TNC, SERPINA3, SERPINA1, APCS, C4A, COL6A2, APOA1, CLEC11A, TF, LOX, CFB, GSN, MSN

Column: 13075_2025_3489_MOESM2_ESM.xlsx-IVD_Tissue_mass_spec_DE-Gene_names
Genes (109): PCOLCE2, CP, CILP2, CFB, F13A1, HTRA3, SERPINE2, FN1, COL11A1, CCDC80, C3, VCAN, CNMD, HSPG2, S100A4, FGG, COL12A1, A2M, PGK1, HBB, LDHA, FGA, HRG, COL6A1, CILP, AEBP1, ANGPTL2, ABI3BP, PKM, QSOX1, CHAD, PRDX1, ITIH6, ACAN, ANXA1, DCN, SLC4A1, COL6A2, SERPINA1, C4A, ANG, H4C1, PRELP, COL11A2, APCS, TIMP3, GAPDH, HAPLN1, ACTB, PCOLCE, HBA1, SERPINA3, TTR, COL9A3, MATN4, APOA1, RNASE4, GSN, CLEC11A, PLG, LOX, TNC, TIMP1, ITIH2, FTL, LYZ, FGFBP2, HBD, ENO1, CRTAC1, SERPINA5, PLA2G2A, APOA4, CLU, CXCL12, FMOD, COL6A3, DPT, KNG1, USP29, TGFBI, MFGE8, VIM, SRPX2, COL1A2, RARRES2, COL1A1, BGN, CFH, PLOD1, ANXA5, PGLYRP2, COMP, COL2A1, MGP, ECM1, VTN, LUM, PRG4, HTRA1, FGB, COL9A2, SOD3, TF, MSN, FBN1, OGN, ASPN, PRDX2

Column: 13075_2025_3489_MOESM3_ESM.xlsx-Plasma_Mass_Spec_DE-Genes
Genes (256): OPTN, ENO2, HGFAC, C1R, GSN, SERPINA10, LBP, CTBS, C7, CFHR1, CD163, RUNDC3A, ICAM2, APOB, CFD, AFM, HRG, NRP1, SOD3, C5, KRT2, TTR, C1S, LYVE1, PROS1, F13B, LCP1, C1QA, CNTN1, SPP2, SERPINA7, CFHR2, GC, HABP2, CD44, APOL1, ITIH4, A2M, APMAP, BNC2, PLA2G7, KLKB1, APOM, KSR2, AHSG, PON1, GGH, SERPING1, APOA4, VCAM1, PROCR, C2, IGF2, FCGR3A, IL1RAP, ADAMTS13, PON3, AIFM3, GPX3, CCSER1, HPR, SERPINA4, IGLL5, LCAT, HYDIN, ALB, CPB2, CPN2, CHL1, PGLYRP2, APOD, KRT1, SERPINA6, IGFALS, LILRA3, LPA, ATRN, MRM3, VWF, ZNF534, GPLD1, LYZ, F5, URB1, PI16, C4B_2, F2, A1BG, CFB, C6, EFEMP1, SERPINA5, F11, SERPINC1, APOF, CD14, ANPEP, TFRC, CA1, ITIH2, CFH, C3, LDHB, APOC3, OLFM1, SHBG, F10, C8A, LUM, HSPA5, SCGB2A2, C8G, APOE, VTN, PVR, LGALS3BP, FGA, NCAM1, C1QC, YWHAZ, PROC, C4BPB, MASP2, JCHAIN, CDH13, PLG, PF4, QSOX1, VNN1, F7, MCAM, VASN, AZGP1, APOC4, MST1, BCHE, HBB, SERPINF2, FGG, CDH5, B2M, MRC1, F9, CTSD, SYNE2, ADIPOQ, CLEC3B, ORM2, MMRN2, APOH, CD5L, PLXDC2, CP, FCN2, HBD, SERPINA1, MAN1A1, PFN1, CNDP1, KRT10, CFP, TF, C9, FETUB, IGF1, NQO1, LAMP2, SELL, PTPRG, FGB, SAA4, PPBP, C1RL, PTGDS, APOC2, GLOD4, CPN1, CRISP3, CETP, S100A8, APCS, HBA2, OAF, COL6A3, AGT, SERPINF1, DCD, PZP, MBL2, LAMP1, PCOLCE, ABI3BP, MMP2, HP, CRP, PROZ, F13A1, APOA1, APOC1, BTD, CFI, CFHR5, SAA1, CD109, F12, PLTP, ALDOA, TGFBI, MASP1, PKIA, CSF1R, PRDX2, DBH, C8B, C4A, PTPRJ, KNG1, ITIH3, ALDOB, ECM1, SERPIND1, ORM1, CFHR4, TTN, C4BPA, ICAM1, COMP, C1QB, TNXB, CAMP, PEPD, AOC3, GP1BA, LRG1, SELENOP, FBLN1, PRG4, APOA2, RBP4, ITIH1, PRG2, KRT9, AMBP, HSPG2, CLU, FCN3, FN1, HPX, CRTAC1, BAIAP3, BST1, IGFBP3, MINPP1, PCYOX1, SERPINA3, KIT
